Paper: PMC7720197
Gene lists read by software from the paper's tables and supplementary files (Rummagene). Names were converted to human gene symbols, whatever the organism studied; row order is not kept.

Column: v1.xml-Table_3-Gene
Genes (12): CD24, ANXA1, PPL, KRT4, RANBP9, SEMA4B, EIF3G, S100A10, KRT6A, ERO1A, CSTB, SPINK7
